Paper: PMC8932443
Source: Rummagene, which extracts columns of genes from supplementary tables. Genes are given as human symbols even where the study used another organism, and not in the table's order.

Column: v1.xml-Table_1-Demographics_and_Systemic_Manifestations
Genes (20): AHI1 B9D1 CC2D2A CELSR2 CEP164 CEP290 CPLANE1 CSPP1 INPP5E KIAA0586 KIAA0753 KIF7 MKS1 NPHP1 OFD1 RPGRIP1L TMEM216 TMEM231 TMEM237 TMEM67
